Source: Rummagene, which extracts columns of genes from supplementary tables. Genes are given as human symbols even where the study used another organism, and not in the table's order.

Genes (88): ACD, ACTA1, ACTB, ACTC1, AHNAK, ARFGAP1, ARHGEF15, ATXN1, C11orf65, CCDC8, CD81, CDK7, CEP170, CRK, CXCR1, CXCR2, CXCR3, CXCR4, DAZAP2, DCTN1, DDB1, DNAAF2, DNM1, DNM2, EIF4B, FANCC, FBF1, FHL3, FN1, FXR2, FYTTD1, GOLGA2, HAX1, HSPB1, HSPE1, ILK, KLHL41, KRTAP4-2, LGALS1, LPP, LZTS2, MAP4, MDFI, NFYA, NXF1, OR10H3, PALLD, PLSCR1, POT1, PPP3CA, PRKACA, PRKAR2B, PRKCZ, PRKG1, PRKG2, PSMA3, RBPMS, RDH12, REL, RHOXF2, S100A11, SCLT1, SEPTIN3, SFN, SH2D2A, SLC25A32, SLC25A44, SNRNP27, SPRY2, STAT3, SUMO2, TAS2R41, TCF4, TERF1, THAP1, THAP8, TINF2, TJP2, TRIM27, TRIP13, UBC, VASP, VIM, ZBTB9, ZC2HC1A, ZDHHC17, ZNF764, ZYX
Column: srep44017.nxml--Gene_symbol
Caption: only related to poor survival but also associated with disease recurrence (Tables 2 and **3**)  Cox regression analysis of LASP-1 interactors associated with recurrence of HBV-related HCC patientsLASP1AHNAKARFGAP1CDK7CEP170DAZAP2DCTN1DDB1DNAAF2FANCCHAX1HSPB1HSPE1ILKMAP4NFYAPALLDPOT1PSMA3RBPMSS100A11SFNSLC25A44SNRNP27SUMO2TERF1TRIM27TRIP13VASPZYX

Genes (54): ACD, ACTB, ACTC1, C6orf58, CCDC8, CD81, CDK7, CRK, CXCR1, CXCR2, CXCR3, CXCR4, DCTN1, DDB1, DNAAF2, DNM2, FANCC, FBF1, FHL3, FN1, FXR2, FYTTD1, HAX1, HSPB1, ILK, KIFAP3, LPP, LZTS2, MAP4, MDFI, NFYA, NXF1, OR10H3, PALLD, PLS1, RBPMS, RDH12, REL, SCLT1, SEPTIN3, SLC25A32, STAT3, SUMO2, TAS2R41, TCF4, TERF1, THAP1, THAP8, TINF2, TJP2, UBC, VASP, ZBTB9, ZYX
Column: srep44017.nxml--Protein_symbol

Genes (30): AHNAK, ARFGAP1, CDK7, CEP170, DAZAP2, DCTN1, DDB1, DNAAF2, FANCC, HAX1, HSPB1, HSPE1, ILK, LASP1, MAP4, NFYA, PALLD, POT1, PSMA3, RBPMS, S100A11, SFN, SLC25A44, SNRNP27, SUMO2, TERF1, TRIM27, TRIP13, VASP, ZYX
Column: srep44017.nxml--Covariates

Paper: PMC5339786
